Paper: PMC8208793
Source: Rummagene, which extracts columns of genes from supplementary tables. Genes are given as human symbols even where the study used another organism, and not in the table's order.

Column: ACEL-20-e13357-s002.xlsx-Table_S3-Unnamed_1
Caption: each of the individual 54 tissue types (Materials and Methods; Figure 1a and Table **S1**)  Table S1. Age‐related DEGs calculated from GTEx.Table S2. Gene‐ontology (GO) enrichment analysis on all DEGs of global analysis.Table S3. Upregulated global age‐related DEGs in the first 2 Mb of chromosome ends.Table S4. Basic information of Hi‐C data.Table S5. Chromosome loops with one end locating at the 1Mb bin closest to chromosome ends  Click here for additional data file
Genes (173): ACAP3 ADCYAP1 AJM1 AKAP17A ARFGAP1 ARHGDIG ARHGEF10 ATAD3B AZU1 B4GALNT4 BRF1 C20orf204 C8G CALML6 CATSPERQ CCDC154 CCDC78 CCNL2 CD7 CDC34 CDH15 CDK10 CHKB CHTF18 CIMAP1B CLIC2 COL20A1 COL6A1 COL6A2 CPLX1 CPNE7 CPT1B CRIP1 CRIP2 D2HGDH DENND6B DIP2A DLL1 DPH7 DPP7 DRD4 DYNLT2 EGFL7 EMD EXD3 FLT4 FTCD GAMT GAS6 GDI1 GRIN3B GSDMD GZMM HAGHL HBA1 HBA2 HBM HBQ1 HDAC10 HNRNPH1 HSF1 HUS1B IDUA IFITM10 IL3RA INPP5E INTS11 IRF7 JAM3 KRTAP5-1 LIME1 LMF2 LRCH3 LRCOL1 LSP1 LUC7L LY6H MAPK15 MAPK8IP3 MC1R MCRIP1 METRNL MIB2 MICALL2 MLC1 MMP17 MMP23B MRNIP MXRA8 MZF1 NELFA NKAIN4 NKX6-2 NME3 NME4 NPDC1 OGFR OPCML P2RX2 PARP10 PAXX PCID2 PDGFA PDIA2 PGGHG PHPT1 PIDD1 PLXNA3 PLXNB2 POFUT2 PPDPF PPP2R3B PRR33 PRSS57 PTGDS RABL2B RAD52 RASA3 RASGEF1C RGS11 RHBDF1 RHBDL1 RHOT2 RHPN1 RNF166 RPL13 RPL35A RPS15 RSPO4 RTP5 SAMD11 SCARF1 SCNN1D SCT SCX SFSWAP SLC17A9 SLC2A4RG SNAPC4 SOX8 SPON2 STMN3 SUN1 TCEA2 THBS2 THOC1 TKTL1 TMEM175 TMEM240 TMEM255B TMEM74B TNFRSF18 TNFRSF4 TRAF2 TRIM52 TRIM7 UAP1L1 UCKL1 VIPR2 WDR27 WDR90 WDR97 ZNF135 ZNF141 ZNF250 ZNF251 ZNF460 ZNF548 ZNF692 ZNF721 ZNF732 ZNF84 ZSCAN4
